Paper: PMC12721125 (part 124 of 164)
Source: Rummagene, which extracts columns of genes from supplementary tables. Genes are given as human symbols even where the study used another organism, and not in the table's order.

Column: peerj-13-20467-s006.xlsx-c5_go_v2023_2_Hs_symbols-Unnamed_596
Genes (280): PKD1, VAPB, TRIM50, KDM1A, TLL2, GPR137B, STT3A, SLAMF9, PTGDS, USP17L2, IFT43, SCNN1G, RGS14, GDF7, ITGA6, MAPKAPK3, RTN4, PBX4, PLK4, KRTAP9-8, GDF5, SMURF1, IL6ST, NR1H2, GUCA1A, NDNF, MED9, TBX6, GP9, RIPK4, OR52E5, NFKB1, USP5, TSG101, MYO6, HOXA7, PRDM2, PRMT6, H2AC15, RPS6KA3, USP19, LRP2, LPCAT1, MYC, GJB6, PPP2R5D, JAM2, TPI1, SLC2A4, PTPN12, MSC, NR1H3, UBE4B, REV1, PRSS37, RPL26, HMOX1, PTH2R, GCK, PHACTR4, KRT9, MOG, NYAP2, PTK2B, RNF13, S100A3, HSPB2, UNC119B, GIMAP7, PRKD2, TRPC5, NECTIN2, OR10A4, NCK2, TSEN2, ZCCHC13, MRPS17, ZNF653, PTAFR, SASH1, SAP30L, MFSD2A, TIAM1, KIFC3, MEF2B, TK1, TTC8, GRAMD4, MSH6, TBC1D20, PDGFB, NLRP4, INS, GNAL, LMO1, RBMXL2, P3H3, YWHAZ, GAS7, GRAMD1A, MRPS22, NMBR, MEIOSIN, ISCU, INPP5A, GPT, WNT1, STING1, GPHA2, VPS18, PLAG1, RDX, ELOVL4, IL18R1, ENPP1, POSTN, GSR, WDR18, SPOCK1, RAB36, MAP2K1, STK4, PCK2, MTCH2, ZC3H12D, MTA2, PML, NFATC1, TANC1, OVOL1, PAEP, SAXO1, SLC12A2, PXN, PAF1, NPR1, SFPQ, PTPN11, IL6R, MYCBP2, TRAF4, PRPH, HAP1, FGA, LCOR, PLA2G4E, PDLIM4, NODAL, PATL1, PRPF19, N4BP1, POTEE, GAS6, HOXD4, SOX4, TUBG2, LRFN5, PSMC4, MMP9, GPR17, PPP5C, PTEN, VCAM1, MRPL48, GCH1, ORMDL3, UNG, SLC9A1, ITGB2, MXD3, FN3KRP, POR, IL6, MLEC, PRKAB2, TIMM8B, SLC5A2, WNT9A, MSX2, HOMER3, VEGFA, KCNK16, MTMR3, SLC45A1, SCN3A, FBXW8, POLA2, MED25, OSR1, STX1B, VIL1, PORCN, TNFRSF21, KIT, RAE1, RBMX, OTUD4, KLRK1, UVRAG, KCTD5, LHCGR, FGFR2, RGS9BP, TTC21A, KIF11, XPO5, IPO5, PLEKHM1, PTX3, PLA2G1B, OLA1, WNT3, CRIPTO, KCNA3, GRIN2A, SOX8, SNAP91, YAP1, MAPK14, GJA9, RGMB, HPGDS, MGAT4A, GAL3ST4, KLRG1, SOS1, PAK4, UNC80, ZNF365, HOXA13, NOG, GRK6, SOCS4, NRROS, IGSF10, FER, MEIS2, PTGES, NEUROG3, UBE2C, PIP5K1B, SPAG9, PPP1R9B, OGG1, HAUS6, PHB2, SPTAN1, RICTOR, RPS6KB1, IFT54, SETSIP, RASGRP1, PIP5K1C, MTNR1B, TYW5, HLA-DRB1, RSRC1, ID4, COXFA4, OR52H1, GOLGA8R, ZNF750, SCAF8, GSX2, RIF1, LAMTOR2, GLA, NDUFB3, SEC61B, IQGAP3, SDF4, ITGA2, TBC1D24, TSPYL4, MTCL1, TRIB3, STK25, RAC3, RELN, TMUB1

Column: peerj-13-20467-s006.xlsx-c5_go_v2023_2_Hs_symbols-Unnamed_597
Genes (277): KLF4, PABIR1, MSX1, HAUS7, RAN, PPP2R1A, SPTB, VGLL4, OXTR, MSTN, GPR137C, MET, IL18RAP, PRDM12, PTGS2, VEGFB, SCN3B, MRS2, PRSS55, GPT2, LRP1, MEF2C, SPAST, KITLG, MYF5, UBIAD1, UNG, SLC11A1, ITSN1, GALNT1, HOXA9, HOXD8, RNASEL, VEGFA, TLCD3B, RAG1, ZNF668, STT3B, OSTN, JAM3, TRIM51, USP27X, MT3, RETN, ITGAV, WNT10B, LDB1, SNCA, SBNO2, MTOR, PTGDR, PLK3, PCM1, OR52E6, GATA1, OSR1, PRAME, TENM2, SLC2A8, TTC12, MYO7A, YES1, LMO4, MAPK3, ZBED3, MEOX1, WNT3A, UPB1, PTPN13, SEC61G, HOXA2, IL7, INSM1, RELN, NMI, GRIN2B, TM4SF4, GPR173, RTEL1, MTA3, PRDM5, HPCA, NF1, TREM2, PTK2B, PPARG, VPS35, PRKD3, POLR1A, PXDC1, PTK2, ITGA4, FPGS, SLC45A2, RGS2, P4HA1, OR52I1, KLRK1, ZC3H18, NTRK1, LRIG2, MAP2K2, FGB, RASSF2, RPRD1B, RNF152, PCBP1, IGSF9, IFITM1, NR1H3, PATL2, MARK4, GIMAP8, KCNA5, STOM, POTEE, MTMR4, NEK1, KCNK17, GRK7, SMPD1, PTPN1, ELOVL5, SMURF2, GNAO1, PALM, ZNHIT1, NAF1, REV3L, GSTK1, LAMTOR3, OR10A5, HM13, VPS33A, RIPK2, PKD2, UBQLN1, PPOX, RBMXL3, MRPS23, WNT9B, MPL, KCTD6, PTPN2, NR1H4, KLC1, PKN1, MEN1, MYBL2, RGS1, RSAD2, MEF2A, VDR, TIE1, S100A4, YBX3, ZCCHC4, GCN1, PNPT1, GUCA1B, TSPO, USP17L2, LIF, TEK, VAC14, SOX9, GCLC, GJD3, HOMER2, FHL1, PRR7, TRDN, PSMD10, GDF6, TRAK1, IRAK1, GRK2, PAFAH1B1, SOX17, SOCS5, SCO1, PHB1, PAGR1, NFE2L2, STMN1, USP50, SLC12A6, TNFRSF4, GRAMD1B, NOTCH1, PHC2, SLC5A3, IFT56, NHLRC1, TBXT, MGLL, PRMT7, GATA3, UQCR10, NDUFA9, NDUFB4, OLA1, MEGF8, INPP5F, RND1, DRC4, MMD, MGAT4D, RRP1B, KMO, STYXL1, PYCARD, RAB37, KRTAP9-9, MXI1, NR2E1, TLL1, NDP, TIMM9, PSMC5, GJB1, SCGB1A1, WDR3, FERMT1, MTLN, MRPS18A, IL6ST, RHO, GOLGA8S, PLA2G5, RBPJ, GDF9, UBE2I, LRP6, GLB1, PDLIM5, TMUB2, KIF13A, KRTAP6-1, PRKACA, TAS2R5, SOX6, TREX1, PDGFC, IFT46, FCN1, HAVCR1, STK11, TTN, GPHB5, OBSL1, ZNF703, SFN, PLEC, NCKAP1L, SEC16A, NLRP5, KICS2, NOS3, OLFM4, MRPL49, HROB, POC1A, SH2B2, PLCB1, POTEF, HSPB6, TWNK, USP25, MYLIP, H2AC16, GPAM, TRPM5, SAXO2, TSPYL5, RTN4R, PIP5K1C

Column: peerj-13-20467-s006.xlsx-c5_go_v2023_2_Hs_symbols-Unnamed_598
Genes (281): VNN1, GSTP1, RAG2, PHB2, OXR1, GPR183, RNF167, UPP1, GPR155, PRKACB, TLL2, RAB11FIP2, INPP5J, KCNB1, TSPYL6, PLK4, POSTN, UBR4, USP51, KLC2, MARCHF6, POM121, GFER, NF2, PSMD14, TELO2, NEK2, ZRANB3, LAMTOR4, GATA3, SOX30, ZNF764, SEC24B, PRDM6, MS4A1, TRAT1, LDB2, IFNA2, KY, LRRC32, MYO7B, NANOS1, PCIF1, TIPARP, MTMR4, RANBP1, WDR36, NLRP6, PLXNA1, IFT52, MEOX2, LOXL2, RGS2, MEPCE, SNCB, MRPL50, FRK, OR10A6, RBMY1A1, RBPJL, GDF7, NDC80, ELOVL6, VGLL4, P4HA2, PIP5KL1, TTN, VPS33B, GOLGA8T, USP26, POC1B, TRIM51G, PRDX1, SMURF1, RPS27L, PALB2, REXO4, LRP8, MYB, UPF1, MEF2B, OLR1, IRAK2, HOXD9, H2AC17, TRIM36, MSX2, PXK, NFIL3, ROM1, GZMA, USP29, TRIAP1, NOTCH4, WT1, HMGCR, ITGAL, MUSK, SLC1A1, SLC45A3, GALNT10, PCBP3, MPZL1, UMOD, PRRT2, IL7, S100A5, GDF9, IRGM, HOXA4, PIAS1, SCARB1, LILRA5, KRTAP6-2, OPA1, MTERF3, TENM3, SCN4A, TBCE, P2RX4, MTCL1, PAFAH1B1, ROCK1, MTNR1B, JAML, UBE2B, HCK, NUDT21, KIF26A, MYO16, SLC5A4, ITGAX, SCUBE3, TCAP, SOD1, PTPN11, RND2, ITGB1, TLR3, GLT6D1, OLFM1, PTGDS, PTPN14, KL, STUB1, NDUFS7, KRT1, NDUFB5, POTEI, SOCS1, HOMER3, IL9, SPTBN1, NOTCH1, RER1, PRSS57, NHLRC3, VPS33A, GJA1, GNAQ, SLC15A4, RUFY1, TTLL1, FIGN, GRM5, GATA6, RSU1, NR1H4, USP6NL, SOX8, PKM, UQCRC1, MGST2, TRPV1, HAUS8, INSR, MME, UBE2S, PANX1, TTC19, PRAMEF6, HRAS, SFRP4, GPX1, PLA2G3, MYH9, MASP1, TMED2, PPP3R2, OTX2, PAFAH1B2, GRN, MEF2D, GATA2, FERMT2, RB1CC1, SEC62, TRIB3, RIPK3, NOD1, MEIOSIN, TREX1, KCNK18, XBP1, MRPS18B, SCO2, IL23R, VIL1, FCN2, PDLIM7, YTHDC1, SCNM1, SH2D1A, PLA2G6, PTK2B, MYF6, OR52E8, NR2E3, VSIR, HOXB8, GJB2, MGLL, SLC30A10, NDRG4, ZFP36, IHH, KEAP1, FGF10, STK38L, GPC4, MFF, LACRT, OR52I2, LOC102724428, MTMR6, HADH, RUFY3, GKAP1, PDGFD, POTEF, TULP3, RAB38, TAFAZZIN, PRICKLE1, ZC3HAV1, YWHAE, STXBP1, KIF14, PCNT, GPI, ITSN2, TM9SF1, GRAMD1C, LAMTOR5, ZFP69B, MRPS24, HSD11B2, RIPOR2, SCLT1, RTN4IP1, WNT4, SPAG9, PPFIA2, PSMC6, VAPA, PRMT8, GCNA, SPATA32, PAK1, PLEK, PRKG1, RAB13, LRP1, TNFRSF9, RGS10, PTPN22, TNFAIP1, NR4A3, HSPD1, SYNE1, MAP3K7

Column: peerj-13-20467-s006.xlsx-c5_go_v2023_2_Hs_symbols-Unnamed_599
Genes (273): OPRD1, SCN4B, FCN3, GALNT11, PLK5, NLRP7, S100A6, PRKACG, GRAMD2A, NR2F1, PTPN6, GATA3, JCAD, POTEJ, IFT56, RTN4R, RAB39A, NOTCH3, RYK, USP53, LAMTOR1, LAMTOR5, HAMP, SH2D1B, IL7R, SYNE2, RP1, SUPT5H, MTF1, MTTP, XRCC5, MGARP, RASA1, NIBAN1, FIGNL1, LILRB2, HRG, RBMY1B, MGST3, PRDM1, ITGB1, RGS14, PRLR, TRIM11, HPX, SCX, ELOVL7, MYO7A, GDF6, LAPTM5, PAPPA, PTPN11, NANOS2, PRDX2, PLXNA2, VCP, PLA2R1, SCNN1A, MR1, SPEG, MTMR7, VANGL2, TNFSF11, GBA1, ZFP36L1, MELTF, PTPN18, PTEN, TBR1, SNCG, GPM6B, SCGB1A1, SGPP1, METTL13, OR52H1, NFASC, PARG, IFNB1, MT-ATP6, S100PBP, PKNOX1, MAPK11, NECTIN1, OCSTAMP, HTATIP2, SLC18A2, MEGF8, PALM3, RAPGEF2, RGS8, FGF20, USB1, MYH6, PRKN, PRKAA1, ZSWIM7, NDFIP1, WNT5A, PPFIA3, GPX3, VPS54, TWIST1, GSTZ1, XBP1, GPR158, IL9, RNF183, HOXA5, SEC63, GJB3, ISL1, GSDMA, MRPL51, MMGT1, MTA1, PRAMEF9, ORMDL1, ENTPD1, PRSS58, ITGAV, HRH1, USP38, WDR11, ZFYVE27, NSD2, KIF18A, TMEM108, MASP2, PCSK1, YTHDF1, TBPL1, POC5, RIPOR2, USP50, MESP1, MTSS1, RELN, GEN1, NOD2, ZC3H12A, OR52J3, IL2RA, MYO9A, SDE2, TUBA8, LEF1, IRAK3, IWS1, GDI1, MEF2C, SPTBN2, LRP2, VTN, REST, NFKB1, TRIM37, KCNC1, PARP3, INPP5K, RND3, KRT16, UBE2C, HAX1, MZT1, GSAP, MRPS18C, NF1, SECISBP2, SLC45A4, POTEI, LRRC8A, MYCBP2, TSC22D4, GNAS, SNAP23, RAB35, SLC34A1, FYN, TERF2, ZNHIT3, PA2G4, OPHN1, ROCK2, GFRA1, PIBF1, RFC1, LOXL3, MYBBP1A, IFT57, UPP2, SULT4A1, ZER1, MTHFD1L, KLF10, KIF14, UCKL1, PICK1, KCNK2, MGST1, HSD17B3, TENM1, PDGFRA, HNF1A, SAMM50, TNFAIP3, NEK6, SOCS2, TTF2, NDUFB6, TCF15, PTPN2, SPINK5, RAC1, IP6K2, UNC5B, PDX1, ITGB3, GPR37, PTGER2, SLC31A1, SOX8, WDR4, OR10A7, RNF2, NPHP1, KLC3, UNC119, P2RX7, TMEM163, SCT, IL15RA, SLC5A5, PLEKHG2, NRROS, TLR7, P2RY1, PAFAH1B3, PSMD1, TRIM52, MAS1, INCENP, SUPV3L1, P4HA3, KRTAP6-3, SOX9, MRPS25, POU3F2, GKAP1, H2AC18, FERMT3, HP1BP3, RPS6KA2, GPNMB, GLB1, LUZP1, PSIP1, UQCRFS1, PDPK1, TM9SF2, HEATR5A, KIF7, PRSS12, RAB14, VPS4A, GLTP, LCP1, PTPN23, PLA2G4B, TUNAR, SORL1, GSK3A, REL, TRIM28

Column: peerj-13-20467-s006.xlsx-c5_go_v2023_2_Hs_symbols-Unnamed_600
Genes (276): UPRT, SCN5A, IL2RB, MID1, PARK7, RPE65, KIF18B, SLC46A1, TBX1, LARP6, SYNGAP1, PRKAG1, PTPRN, JPH3, ZMPSTE24, TWSG1, GPR15LG, SYNDIG1, GALNT12, MERTK, OR52K1, SNX1, WBP2NL, RNF34, SELENOP, SLC39A12, RAB39B, MRPS26, VARS1, SNAP25, KLC4, TESK1, NLRP8, SOCS3, MYC, USP47, RB1, HDAC1, RNF13, TTLL7, G3BP1, UGDH, MTMR8, NR2F2, TYRP1, GJB4, NAT10, GPR17, GKN1, LDB3, MYO9B, RAB17, TLR8, MAPK13, ROR1, PIK3CA, HEATR5B, MATR3, NDFIP2, TRIM54, GPR35, S100A7, PKDCC, PRKAA2, RHOA, SPDYA, KLHDC1, PSD, YTHDF2, PTGER4, TRIM46, NEK7, GRAMD1A, SARM1, PAIP2, PRICKLE1, IRAK4, HTR2A, IL1RAPL1, MID1IP1, SLC22A13, RET, HRAS, GRAMD4, INHA, WDR43, PLXNA3, PCSK9, SECISBP2, POTEJ, GPR37L1, POU4F2, NFATC4, OAS1, VAV2, PLAA, ILF3, SUPV3L1, KRT6A, IFT74, GATA4, LILRB4, LAMA1, MRPL52, LRPPRC, SPIRE1, MEF2D, SPTBN4, MGST2, TCOF1, MTF2, RPTOR, MT-ATP8, PAFAH1B1, SAFB2, ZNHIT6, LRRK2, HPF1, PCSK5, MEIS1, PAQR7, SPG11, PRDM14, PLA2G4E, NUB1, PLCD3, IFNG, NOTCH4, FKBP6, SCTR, P2RY12, SH3BP1, NFKB2, WFDC1, USP54, PTPRC, GDNF, MTA2, PPIA, PSMD10, TGFB2, MACROH2A1, MTMR1, HRH2, OGT, NPHP4, HOXA7, GEN1, MRPS2, ZDHHC21, LEUTX, ITGB1BP1, HSF1, ENTPD2, FES, GSDMB, SLC5A6, JAK2, UCHL5, SOX9, ORMDL3, MYO9A, TRIM32, SRC, POM121C, TTC39A, ITGAX, SPAG9, PTPN2, VPS4B, PICALM, MYBL2, IST1, SHB, PRDX3, NEDD4, VSIR, TNFAIP3, RARA, PRMT3, KLF4, RACGAP1, MYH7, VAMP7, GBP1, NDUFB7, TXNDC2, VPS9D1, ZFP36L2, PAGE4, RBMY1D, RELA, USP16, GLDC, TMEM182, SCIMP, HCCS, PWWP2B, GNAT1, GTF3C4, SDCCAG8, NANOS3, P4HTM, PLEKHH2, HAND2, NFIB, OR10A4, PSMC6, OPRK1, PAX6, RGS4, YAP1, SDCBP, NODAL, OR10AC1, METTL3, TMEM204, HSD17B4, GPNMB, MMP25, SEL1L, KLF7, PLRG1, TNFSF13, GBF1, URI1, TOLLIP, GSK3B, MAS1L, ZFAND2A, LARS1, SLC38A9, TTI1, OR52I1, PRTN3, ITLN1, KCNC2, UCN, FGF21, WIF1, TRIM16, GH1, GSK3A, MESP2, RNF19B, H2AC19, WNT5B, RFC2, FEM1A, S100A10, PRMT6, RAC2, PODXL, PEG3, S100A6, LAMTOR2, INSR, RNF168, MUC20, NLRP12, WASHC1, GFRAL, ING5, ENO1, GLYATL2, PTPN22, MYH14, KCNK3, IPO5, MRC1, TM9SF3, PDPN, TCF7L2, HNF1B, PAPPA, PDGFRB

Column: peerj-13-20467-s006.xlsx-c5_go_v2023_2_Hs_symbols-Unnamed_601
Genes (274): PAK1, TTC8, PDCD10, ITPR1, RARG, MYL11, MRPL53, SRA1, SLC7A5, USP15, KIF20A, MON2, PANK2, PIDD1, OR10AD1, USP37, HCFC1, SVIP, YWHAG, HFE, ROR2, RNF138, IFNL1, RRH, MTA3, SEMA6A, OSBP, GSK3B, RGS8, TUBB3, HOXA9, TECR, SNAP29, RBMY1E, HRG, MYLIP, GLYATL3, HSPA1A, PSMD11, SELENOS, ONECUT1, MEIS1, RAB3A, RNF41, RAB1A, WDR62, PLSCR1, GPR17, PRKAG2, FLCN, PTPN22, HRH3, MEOX2, MET, UQCRH, TRIM28, GBX1, NDRG4, PGBD1, SPP1, RAG2, GSDMC, SEPTIN10, GBP2, MAPK14, S100B, LDLRAP1, GRIA1, MIIP, TNFSF13B, TF, PSME4, SLC39A14, TXNRD1, GJB5, KYNU, ENO2, GET4, PDE12, KCNK4, PBK, GSKIP, INHBA, ITCH, WFS1, SPART, PTTG1IP, SEMA3A, MYH3, RGCC, S100A8, IL2, WNT6, IPO7, ILK, PTGES3, MAFB, SERBP1, ROCK1, LRRK2, MYOC, UQCC3, GFAP, SYNE1, GATM, PAK2, PTPRN2, H2AC20, POM121L2, GPR65, LIMCH1, GALNT13, LAMTOR3, INSRR, USP5, PAQR7, GPRASP3, LARS1, MRGPRX1, MIF, NLRP2B, NEURL1, MFAP2, TH, VTI1B, INHA, WDR46, NOS2, MGST3, SHARPIN, PRDM9, PRDX4, KCNC3, RBBP8, GH1, NFKBIA, TLR9, ZEB2, MRPS21, PRKAG1, PDK3, NBAS, NDUFB8, SLIT2, FGF4, PROX1, UPF1, HDAC6, GRSF1, HSF2, IRF1, PPID, TNS2, HNF4A, LCK, XYLB, HR, RFC3, GH2, PTPN20, SELENOK, VAMP8, UPB1, YES1, FEZF1, MTPAP, TNFSF10, SPINDOC, RAB3D, PROP1, ZFP36, RPS6KC1, KLHDC10, MAVS, TACSTD2, PTPRS, ITGB1, PKLR, LHX1, NPHS1, MLEC, ITGB3, OR52K2, GPR4, OR52I2, USP6, NAV1, PAH, SAGE1, NGFR, HTR2B, MT-CO1, NFE2L2, ZNF385A, PRIM1, G6PD, TMEM38B, KLF5, GLP1R, OAS3, RHOB, TRIM54, PTPN3, PLK3, RAC3, VAV3, JUP, PLXNA4, SRCIN1, SCN7A, GLA, SHLD1, TRIM55, MID1IP1, TRPV4, POLR3H, GPR174, LAMA5, PLCB1, WNK1, GNAT2, OAS1, YTHDF3, MTOR, PLCG1, IFT80, HAP1, PSD2, NEDD4L, POU4F3, MUSK, SPTBN5, MTMR9, SOCS4, PDXP, SCO1, ORM1, TOM1L1, MYC, PSAP, FEM1B, ENTPD3, PLA2G5, NRP1, SLC5A7, PPL, KLHL31, KLHL21, TYSND1, NPHP3, RELB, MRPS27, IL6, S100A7A, VARS2, RNF31, OSTN, UBE2A, UCN3, WNT1, NLRP9, SPA17, LST1, GTPBP10, PAQR8, TXNDC8, SLC46A3, LRRFIP1, PARM1, TCTN1, TM9SF4, SNX10, PITHD1, RRM1

Column: peerj-13-20467-s006.xlsx-c5_go_v2023_2_Hs_symbols-Unnamed_602
Genes (271): NCOR1, PDPK1, SYT10, SRF, YWHAH, RAB3B, NDUFB9, PRKAG2, RAB10, HSPA1B, PKM, KLK14, OAS2, UCP2, PROX1, IFRD1, KCNC4, PARN, ZNF501, IQGAP1, PANX1, NPPB, PSMD12, OTX2, MBL2, MAG, H2AC21, PAK2, REST, RPTOR, ORM2, RAB7A, GPSM1, NFKBIZ, PIWIL1, OR52L1, WNT7A, SLC5A5, SARM1, ZAR1, RAB40A, SPRED1, PLD1, SRC, HAPLN1, MRPL54, MTDH, FEM1C, VAV1, CRIPTO, GBX2, RIC3, RFC4, ROCK2, TMBIM1, GFAP, SPRR3, TOPORS, RAB20, GAK, HSF2BP, SNAP47, PUM1, ITPKA, PDF, NPNT, RNF41, WNT11, NF2, TTLL5, PLXNB1, PDCD5, MLST8, SCNN1B, TNFSF14, SFN, HCK, SPACA1, RHOC, ZMPSTE24, MTTP, PRDX3, ITGA1, KLHDC2, PLK2, SCN8A, MS4A1, MFAP5, MVB12A, OSCAR, OSBPL10, MYH7, GBP3, MAPK8, GSN, RNF8, PPFIA2, MT-CO2, RS1, MEIS2, PRC1, PWWP2A, IL6, MAX, RBMY1F, RASGRP1, PRDX5, GNAT3, SLC5A8, MYF5, MIEF1, NTN1, MYO5B, LMAN1, SETX, GLB1, SPDEF, PARK7, FLNA, KATNB1, SHLD2, ZNF540, RACGAP1, KCNK5, S100A9, PBRM1, HSF1, NDST1, RAPGEF2, ENTPD8, SEPTIN12, PPARA, USP28, MIA2, NETO1, MTPN, NLRX1, PDZD11, ZFP36L1, KLHL22, LAMTOR4, IL6R, CIMAP3, TRIM56, LACC1, TANC2, RHOA, OR10AG1, METRN, ENO3, SNX12, LCN1, GREM1, TNC, ITGB2, HDAC9, TXNRD3, GPRC5B, TMBIM4, KIF20B, PML, HRH4, TET1, OR52J3, PSEN1, SAP130, MRPS28, GPR18, LAT, LYAR, GH1, HGS, PRIM2, PTPN21, PAM, INHBA, GLP2R, SRGAP2, GHR, HOXB1, SCO2, GALNT14, KLHL25, FGF8, NHEJ1, PTPN23, SLC47A1, WNK1, IFT81, WDR55, THBS1, VCL, RPL27, USP50, ITPR2, UROS, VANGL1, NFIB, INHBB, SIDT2, SYNGAP1, TFRC, LRSAM1, WNT10B, ROS1, PLCG1, GTPBP3, SEMA3E, GRIA2, WASL, VPS72, PGR, TNXB, USP39, GBA1, PRKAG3, USP7, HOMER3, TRRAP, RBL1, LTBR, GSTP1, POT1, MOSPD2, PPP3CA, GJB6, LAMB2, RRM2, IMPACT, TRPV4, HTRA1, OASL, PRPF19, PAK4, SMAD7, URAD, TNKS, SMAD1, NOX1, MESP1, GPRASP2, SELENON, GM2A, ZACN, USP44, MRPS22, GSK3A, PAQR8, NAV3, GSDMD, UBR4, LIMK2, PPP1R12A, THY1, NLRP7, IQCB1, MYL2, PTPN6, PTGFR, SYNCRIP, TRIM9, MYOT, TXN2, MINPP1, SOCS5, PLOD3, LHX2, UBN1, IRF3, FEZF2, KANK1

Column: peerj-13-20467-s006.xlsx-c5_go_v2023_2_Hs_symbols-Unnamed_603
Genes (274): OR52K1, KCND1, SMAD7, KLHL40, MFN2, ZFP36L2, SPRY1, ZAR1L, GFRAL, KCNK6, PAPOLA, PLXNB2, UCP2, P2RX7, HOXB2, PDE8B, TRPS1, NDUFC1, SELENOS, SLC6A4, RBMY1J, WNT4, PIH1D1, NGRN, SIPA1, MT-CO3, USP47, RAC2, PPHLN1, PARK7, FH, RAPGEF6, TNFSF18, NOX5, NADK, PRICKLE4, TTI1, GDF7, GHRH, SRC, PLPP3, SYT1, PAK5, PWWP2B, HIP1, PRDX6, PTPN7, MLYCD, SHLD3, SRGAP2C, RPS26, ZDHHC13, RPS6KA1, MYPN, KCNB1, GLCE, PKMYT1, PBX1, MRPS23, MRPS30, RAB21, PELO, JAK2, NECAB2, GZMA, WNT16, NCKAP5, TAB2, PLCG2, USP44, GALNT15, RASSF10, NPPC, VANGL2, GPRC5B, KDR, PRKCD, KIF22, ITGA2, UBR2, TGFA, ENO4, SEMA4C, HSF2, MEIS3, MTERF3, SAXO4, EP400, INCA1, THBS4, LATS1, RFX1, MRPL55, HCLS1, TXNRD2, GRIN1, NPTN, HSPA8, MUC1, IRF4, GCG, RRAGA, HOOK1, GPRIN1, MYL3, WNT5A, PTPN22, ITPR3, MYH8, PARP1, GRHL2, SLC5A9, TYRO3, SRI, SGTA, SOCS6, TTBK2, OSM, RPL11, IMPACT, MESP2, TET2, MTUS2, FGFR1, NGFR, PRXL2B, GBP4, SPP1, RIMBP2, OSBPL5, GHRL, RALA, PRIMPOL, NMI, PHOX2A, TIAM1, PPARD, WDR6, RAB11A, HSP90AA1, GTF2H1, SDHA, WAPL, KPTN, RBL2, PAK3, NMNAT2, KMT5B, NHERF1, H2AC25, PPL, MCU, NHLH1, PTGS2, MAP2K1, TNFAIP6, PRDX4, LMO4, MOXD1, RHOD, RTP1, INHBC, GSK3B, ZPBP, GTPBP8, VDAC3, NTRK1, RICTOR, PPP3CB, PRRX1, LY6D, SRGN, LCK, HTRA2, LGALS3, WNK2, LAMTOR5, FMN2, S1PR4, SF1, S100A8, SNX17, OR10C1, PLD3, MAPK9, TUBE1, HSPA1L, RORA, PDZD2, SCN11A, RRM2B, TNP2, USP7, GPSM2, OTOP1, LSM1, LACRT, ROR2, RFC5, HEG1, PSMA2, ITGB3, IGF1, PIWIL2, VEGFA, ZBTB7A, TRIM58, RAB40AL, SLC47A2, TMCO1, PTPN6, TAPT1, IQGAP3, IQCJ-SCHIP1, SPACDR, WNT7B, OAS3, ZNHIT1, LHX3, LMNA, MS4A2, MIA3, FFAR2, WNT2, WDR11, MFF, HSPA5, GHRHR, UNC13B, KLHDC3, MVD, GSDME, PNKP, GLRA1, NFYB, GAL3ST3, SEH1L, TOR1A, GPR183, NDFIP1, PLS1, SFRP1, SNAP23, MYOZ1, PUM2, USP8, TRADD, INO80, MBD1, TEAD2, GNB3, IL6ST, UXS1, MYF6, PECAM1, RAB3C, GJB7, MIEF2, PSEN2, SCN9A, SNAP91, IFT88, MACROH2A1, PSMD13, ZNF598, GNAZ, HAPLN2, PRKAR1A, MVB12B, SYT6, SEPTIN2, ORMDL3, PAQR5, SAP18

Column: peerj-13-20467-s006.xlsx-c5_go_v2023_2_Hs_symbols-Unnamed_604
Genes (273): FGF1, PSMA5, PAQR7, RAB11B, PARP10, PLXNB3, UST, TTI2, KCND2, TUBG1, USP8, NPR1, RRAGB, NIP7, PTH, MINAR2, SRCAP, PPT1, MSLN, PFN2, MT-CYB, TNFSF4, NPLOC4, WDR74, H2AC4, SFRP2, NR4A3, GCGR, RAC3, NDUFC2, HOXB3, RIMBP3, GRAP, P2RY1, PARP1, UBB, MMP12, PPIB, NDUFA13, KIF14, MYLK, THRA, HSPA1A, HTR1A, NIPA1, WNT3, MRPS31, PWWP3A, PLS3, SF3A1, TMED2, PER1, RORC, HAPLN3, MYT1L, RBPMS, PTCH1, RARA, PIK3CB, GJC1, RRP8, RCC1, PRODH, INHBE, KIF23, RIPK1, RAB40B, VSTM5, S100A9, VEGFB, PEAK1, PPP1R35, OASL, GNPAT, OR52K2, MRPL57, NEDD4, SEMA5A, OTUD4, SNX4, PCID2, GSPT1, RPS19, SELENOT, TP53INP2, RAB3D, SIPA1L3, HSPA8, PIWIL3, SGTB, MFGE8, TNN, KLHL41, IRAK1, NNT, TEAD4, WNT8B, LATS2, FGFR2, PSEN1, PRKAR1B, IK, MXD1, SPAG11B, USP9X, PDPK1, PRKD1, NOD1, NCKAP5L, NAGLU, TET3, GPRIN2, GHRHR, GZMB, TAB3, HIP1R, TOP3A, MYOZ2, SNX18, SIN3A, INCENP, SPRY2, HERC5, PVR, RPL23, OSTM1, SARNP, ZBTB7B, PLK3, TMED10, SELE, XBP1, LANCL2, GRB2, RPS6KA2, ITGA5, HCN1, MFNG, INHBA, RFX2, TBC1D1, LAG3, PSMD14, WNK3, OSBPL8, RAN, HSPA2, ZSWIM8, HTRA4, PKN1, LONP1, PTDSS1, MGARP, VCP, SLC4A1, RPS28, ZNF706, PALB2, LSM2, PHOX2B, RAB22A, GNB1, IRF7, MUC13, TIAM2, PALM, TAP1, GLRA2, GTPBP4, WIPI1, RTP2, MVP, SCARB2, LY9, MYO15A, PCK1, PRPH, SRPK3, HOOK2, NIBAN2, PRKAA1, GALNT16, PLXDC1, SPRED1, SSH1, VPS4A, LMNB1, PLD4, MAP2K2, INO80B, PNMA1, NKIRAS1, MUC1, SEPTIN4, GDI1, GBP5, IZUMO1R, GLG1, IQGAP1, PRKACA, HSF4, MYZAP, PRELP, NHLH2, UNC13D, ROBO2, LILRB4, GGN, GSN, ZPBP2, WNT2, MVK, GIP, OR52M1, PTPRC, FOSL1, IGF2, KREMEN1, TTC12, SLC6A1, PTPRA, EPB42, MBD5, LHX4, TRPV4, KMT5C, WARS1, SNAPIN, TGFB1, SMO, JPH1, MKKS, UCP3, GUF1, GRID2, PAK4, SOCS7, VASP, GRIN2A, PAPPA, UBR5, VDAC2, NUDT6, SCNN1A, GAL3ST4, KCNE1, TRAT1, MAPKAPK2, SCN1B, GHRL, ENOPH1, MDK, OR10D3, UCN, WNT5B, RASSF2, MRPS24, PPP1R10, KCNK7, RFWD3, SLC7A5, KLHL15, FNTA, IMMP1L, LCP2, SDHAF3, ZC3H12A, OSCAR, TRIM59, JAML, SSPN, MACROH2A2, PTPN23

Column: peerj-13-20467-s006.xlsx-c5_go_v2023_2_Hs_symbols-Unnamed_605
Genes (273): GSPT2, PSRC1, PACSIN1, PTK2, SEPTIN6, PTDSS2, RHNO1, NEK10, ZC3H12B, NKIRAS2, SLC6A11, VHL, SCRIB, HDAC6, WAS, GRIN2B, MLANA, JMJD6, PNMA2, PTPRJ, SLC4A10, GIGYF2, USP9Y, MRPS25, PKN2, NUP62, WNT9B, ENOSF1, PCNA, WNK4, TENT5C, VCL, LBH, RFX3, S100B, PLXNC1, HOOK3, FOXA1, PIWIL4, GIPR, RB1, WDR5, RIMBP3B, GSTP1, ZYG11B, WDR75, TUBB, GZMB, GRHL3, SNCA, VPS4B, PARP2, TMEM108, IRGM, XPO1, NAAA, JCAD, TMEM147, HAPLN4, SRD5A1, PAN2, HSFX1, STAC3, MVD, GHRL, MYO1C, HOXB4, HTT, TARBP2, SSH2, SOX4, VCP, LYL1, UGT1A1, MYO1A, PSMD2, MAP2K5, LSM4, IKBKG, KCND3, RPS29, NDUFS1, RAB27A, HSPB1, LLGL1, NCOR1, FGF10, IRX3, OR52L1, LHX5, SH3GLB1, RCL1, NPR2, HEXIM1, SPRY3, LARGE1, RAD21, PHF20, GOLM1, RCC2, GPR20, MC4R, PALM, SEMA6B, H2AC6, EPHA1, PARK7, KRAS, ROCK1, TAF15, PAX2, JPH2, MIA3, UCHL5, PSMD10, GHSR, USP9X, GZMH, PYCARD, IFT56, HSPA1B, HTR1B, NABP1, GDI2, SELENOS, OPTN, RTP3, NAGLU, TUBG2, VEGFC, RRAGC, RPS6KA3, P4HTM, NAPSA, GCK, TGFB2, WNT3A, MYOZ3, INS, PTEN, TNFSF8, RIPK2, NIPA2, GALK1, WARS2, PEAK3, GBP6, PDX1, SYT17, STRN, TGFB1, IRAK3, RAB11FIP1, GJC2, SERPINF1, PIK3CG, GSK3B, PRKN, TNR, HSPG2, SLC8A1, MEN1, NIN, NOD2, VNN1, UBE2B, PER2, FNTB, IMMP2L, SIRT1, POF1B, GLRA3, MRPS33, LACRT, RPL22, PRKAA2, MARK1, RAB40A, PRKACG, SNX6, PLEKHA3, TRIM71, RPL5, OSTF1, LMNB2, PRKAR2A, GRAPL, MAD2L2, SIX1, RPS3, SART1, PRG2, MXD3, PAQR8, LALBA, KNL1, MIB1, OXSM, PPM1F, TP53, SPAG16, MMUT, GLIPR2, GNB2, ZDHHC7, NPTN, PLXND1, NOCT, NISCH, RASA2, KLHL20, LEP, MYLK2, TWIST1, OR52N1, TRIM6, PPP1R42, MED1, RXFP3, PCK2, RAB40C, UQCC2, MT-ND4, KCNK9, SFRP4, PTPN3, PTPRC, OTULIN, PITX1, KIF25, NINJ1, INPP5F, SNX3, RANGRF, GUK1, INO80C, SCNN1B, MFRP, FGFR3, RACGAP1, TBC1D10A, TMED2, PPY, INHBA, GPRIN3, SDHB, PAPPA2, IGFBP3, ZW10, TRAF4, SMOC2, THRB, KCNQ3, ITGB1BP1, WNT7A, SDC2, MLC1, PPP1R15A, NRARP, LOX, SF3A2, PSMB1, HLA-F, SPRED2, PRODH2, MRPL58, PLP1, XRCC6, MPEG1, GALNT17, KIF20B, MXD1, UHMK1

Column: peerj-13-20467-s006.xlsx-c5_go_v2023_2_Hs_symbols-Unnamed_606
Genes (270): PCNT, MIEF1, MEOX1, PINK1, GSK3B, MSN, IRGM, MAEL, SELE, SELP, NOL3, KNSTRN, PPP1R9B, SYT2, MFSD2A, SOCS3, RAD51, WDR82, RASA4, SRFBP1, HYAL2, MDM2, UHRF1, GLRX2, SSH3, HPCA, YKT6, REST, GPAA1, NIPBL, LPCAT1, RIMBP3C, TMEM150A, HSPA8, SPRED3, LGALS9, FGF13, INPP5F, MRPS26, HDGFL3, ZC3H12C, PRKAR2B, TERF2, SNF8, GCKR, GNB3, GHSR, PTEN, RAP1GDS1, RAB40AL, ZFP36, MLST8, NAGA, SLC4A11, GTF2F1, GINS2, JPH3, TIFAB, PACSIN2, LSM5, HADH, VNN1, SLC9A1, KRT10, HUS1, SPHK1, MOGS, PARP3, PTK2B, ISG15, RPS6KA1, GRIN2C, TUBGCP2, MIB1, OR10G2, PSTPIP1, LHX6, RDX, KDELR1, SLC6A12, PSMB7, UBE2J1, PDZK1, TMED3, STRA6, HOXB5, RAB27B, HAVCR1, NDUFS2, RBM15, SOS1, PECAM1, MYPN, TARDBP, LBX1, PARL, TRAF7, PARK7, PTK2, NIPAL1, SCNN1D, PTCH1, PTPRR, GIT1, TGFBR2, PCNA, GZMK, SEMA3A, TWIST1, TRIM72, RS1, NCF1, JUN, PML, RAG1, TNFSF9, H2AC7, LLGL2, RFX4, VDR, TRAF1, KCNE1, SEMA6D, FOXRED1, MXD4, PAX6, HASPIN, RACK1, PPP1R13L, SF3A3, NABP2, PPARGC1B, OTOP1, LYN, RPS6, PITX2, TMEM151A, VPS9D1, IL1RN, PABPC4, RAB11FIP2, SH3TC2, MLEC, FGG, NUPR1, IMMT, SIRT2, HTR1D, TARS2, WASF2, GBP7, TTK, VEGFA, GDNF, MRPS34, PHF20L1, SDHC, TBC1D10B, USPL1, MR1, NRCAM, ENPP1, GRB10, OTOF, SEPTIN7, MT-ND5, INO80D, IGFBP5, NEDD4, S100G, PRAM1, SH3GL2, NKX3-1, PAN3, INS-IGF2, MYO3A, WRN, MAP3K3, WDTC1, HEXIM2, GSTM1, MAVS, PYDC1, RRAGD, NEK6, TNS2, KCNMA1, SPRY4, PLTP, STRN4, ITGB3, VAMP2, MXD3, HTR1B, TXNDC12, PNMA3, NANOS1, UGT1A10, RIF1, EPHA10, ROCK2, XBP1, UVRAG, MEF2C, TRIM60, RTP4, LAMP1, PTPN4, RPS3, GPR27, RPS6KA4, GIP, P2RX7, FOXC1, GTPBP4, NR1H4, PSMD3, SIX2, WAPL, PTPRG, LMNTD1, PRG3, INPP5J, NDC80, MXD1, GALNT18, PRLR, P2RY1, PLEKHB2, PRKAG1, MYO1E, SART3, SGCZ, VEGFD, SASS6, MRPL9, PLXND1, PPP2R3C, KIF2A, SPAG17, PALM2AKAP2, HSFX2, MYO15A, PKD1, GJC3, UNC5C, LARP1, GRID2, KLHL22, PRXL2B, OR52N2, SNX33, YAP1, GLT6D1, RIPK3, KIF26A, KDR, PKN3, WNT5A, HMGB1, LAPTM5, TK1, NR1D1, ITGA2, NOS2, YY1, PIK3R5, GALK2, PRKAB1, NKX2-5

Column: peerj-13-20467-s006.xlsx-c5_go_v2023_2_Hs_symbols-Unnamed_607
Genes (270): KIR2DL1, WRN, REXO4, PRG4, PCSK1, UBR2, NR1H2, WRAP53, RAD18, STAP1, MST1R, USP15, TSC2, GLT8D1, NR4A3, PAFAH1B1, PREB, STX12, KIF2B, GRB14, GSTM2, SATB1, PIWIL1, GRIN2D, RAB11FIP3, TET1, LGMN, WFS1, INHA, MEOX2, PTPN5, VTN, VASH1, KAT2A, LMNTD2, SIX3, URI1, GCH1, HYOU1, TLR2, SLC6A13, ISL1, HUS1B, TRAF2, MXD4, SEMA7A, SNX18, GINS4, PPP2R5A, RASAL2, RECQL5, MAPK1, SCNN1G, NEDD4L, TREM2, NRXN1, GRIN2A, ROR2, RAB40B, SF3B1, SPAG4, PTPRJ, OR52N4, PDCD6IP, OR10G3, FGF16, SOCS5, PARN, LMTK2, VEGFA, MRPS27, MAZ, INSL3, MYO3A, TMED7, KIF2A, FHIT, KCNE2, FRG1, MXI1, WRNIP1, NKX2-1, TUBGCP3, HSFX3, PYCARD, PERP, GJD2, WASF3, INSM1, PIAS1, PTGES, PNO1, SUPT6H, MMGT1, H2AC8, SYT3, MRPS35, IL4R, ZAP70, P2RY6, MRC1, PPP3CA, MAD1L1, NDE1, RUBCN, PARP4, RPS6, ITLN1, POFUT1, PRKG1, MPC2, YWHAZ, PTGDS, GLUL, RAD51C, SLC4A2, MGAT1, PARK7, RPS6KA3, EPHA2, MYOC, KRT17, SHC1, WNT4, TK2, LBP, SHH, HPS4, MYRIP, GPR3, PRKAB2, TBC1D22A, OXT, VAMP3, NCOA4, GCLC, PTPN1, TOMM70, HAVCR2, ENPP3, PRKCI, TRIM61, PPFIA1, SPOP, PECAM1, MEAK7, SPRY1, SOX17, KLHL25, GIT2, RTBDN, RAP2A, PARP1, RTP5, SPTSSB, KCNMB1, NIPAL2, SDE2, IHH, TBC1D14, HTR2B, RINT1, RIMS1, RFX5, VSIR, PIK3R6, PTK2B, MME, ZFP36L1, LATS1, HOXB7, MIEF2, SEPTIN9, GAPDH, HTR1E, GNB4, PITX3, OTUD4, XDH, MXD3, U2AF1, LRP4, PSMD4, SLIT2, MAF, YBX1, NBL1, ISG15, PNP, MICAL2, GFAP, NELFE, PAK1, SNX5, PPP1R9B, GPAM, MEFV, NOTCH1, UBE2N, TBC1D10C, LBX2, LHX8, PCK1, PYDC2, PRNP, NDUFS3, NUPR2, HABP2, GSN, HES1, ROBO1, INPP5J, NKX6-1, THBS1, NOP53, PLEKHF1, SHANK3, PSTPIP2, GYPA, PLK1, MYO3B, NAT10, HAX1, TMEM59, JPH4, GIP, TTL, HMGXB4, SDHD, KDELR2, TNFRSF1B, ZC3H12D, PAX2, SEMA4D, LSM6, HSPA9, RC3H1, SEMA3B, WT1, MRPS10, SEMG1, FOXE3, S100P, TNIP2, HGF, GIPC1, PALM3, ITGA3, PON1, PTPN2, NAGLU, XCL1, KNTC1, RASA4B, HADHA, ST8SIA2, PSMC2, INO80E, RPS6KA5, NLE1, PAF1, OR52M1, GZMM, LARS1, GALNT2, UGT1A3, RAB31, PLA2G3, WNT8A, SKAP1

Column: peerj-13-20467-s006.xlsx-c5_go_v2023_2_Hs_symbols-Unnamed_608
Genes (269): PTGES2, HTRA1, ITCH, SRC, INSM2, MMP1, MIEN1, RAB11FIP5, REEP3, XBP1, RASSF2, WDFY1, GLT8D2, XCL2, KPNB1, LATS2, NR1H3, LHX9, MBIP, PSMC3, UGT1A4, GAPDHS, PROM2, PKNOX1, WNT1, PATL2, NELL1, KDELR3, ZFP36L2, RC3H2, GCLM, PAX7, PIAS2, PIWIL2, HADHB, USP50, HMMR, PAK2, GALNT3, LSM7, USP16, KCNMB2, MINAR1, OR52N1, MRPS5, ZCCHC13, NRROS, GJA1, MEPCE, NOS2, PAFAH1B1, NLRC5, ODF2L, PLAG1, YTHDF2, GRIN3A, TBC1D25, HTR1F, SPOPL, MECP2, EPHA3, TTLL1, UBE2V1, TBX1, RPS7, RYR2, TRAF3, KIF9, TP53, FGF17, RAG1, ROCK1, SOX18, PALMD, KRT2, TRIB1, UPF3A, WT1, SEPTIN4, MAD2L2, SEMA3C, RUBCNL, TUBGCP4, HYAL3, GZMA, PTGES, RIOK1, INPP5D, RAB40C, PAK1, PDCD7, NENF, PARP11, PTPN20, PTPN6, NAV3, VASH2, TNFRSF21, STMN1, RPS6KA5, LPA, ENPP4, INSL4, STAT1, PSMD6, WASHC1, ZBTB1, XCR1, LGR4, PRM1, MAPK14, SPRY2, INSIG1, GPAT2, H2AJ, NDUFS4, HAX1, TMED9, XRCC1, ZBED3, RSAD2, SLURP2, GTF2B, MREG, KIR2DL3, HYPK, MYB, IKBKB, PLK2, SNX9, PARP9, KCNE4, SNX3, HSPD1, NOTCH2, PODXL, SLC4A3, PREPL, NKX2-2, HAPLN1, SPHK2, U2AF2, S100Z, PFN1, PPP4C, LCE1A, TOX, LBP, HOXB9, NCOA5, HSFY1, SIAH3, PILRB, WRAP73, TMBIM4, PPARG, NBN, POU4F2, MUC16, KLHL3, RPS6KA6, PDGFB, POU4F1, RASAL1, TKT, TSG101, RMI1, MYOCD, SENP6, QARS1, VEGFC, FUT6, NRXN2, NDEL1, GPR35, TRIM62, GNA11, RAB34, MYO3B, RTN4R, SYT4, SIDT2, ILRUN, H2BC1, FHL2, RIMS2, RAD52, PPM1E, SBF1, NIPAL3, ITGA4, MYO6, PRKACA, HBEGF, JSRP1, SEMG1, FOXG1, RFX6, GJD3, KAT2B, TFAP2A, GRB2, MRPS28, GP6, NLGN2, PLEKHF2, P2RX1, NALCN, GFER, PRPH, PTK7, PER2, PPP3CB, PRKCZ, MIB1, PTPN11, MFHAS1, PTPRO, MXI1, TBC1D13, HES5, PCK1, OR10G4, SHCBP1, INPP5K, TMEM88, THBS4, VEGFB, MXD4, GSTM3, LCE3A, SLA2, SKIL, VTN, SVIL, RAPGEF3, OTULIN, SEC61A1, HGS, LMOD1, NCAM1, SPAG6, MAF1, SHANK2, GJB2, VAMP7, PURA, NKX2-3, P3R3URF, KIF2C, LRP5, GFI1, ISL1, HPSE, STX3, MMP23B, MRPS11, SLC6A14, PPP2CA, MPDU1, NAPEPLD, SEMG2, SERPINE2, PYDC5, OR52N5, SF3B2, JAK2, PCK2, GIPR

Column: peerj-13-20467-s006.xlsx-c5_go_v2023_2_Hs_symbols-Unnamed_609
Genes (269): SPAG8, LCE1D, KIR2DL4, HCAR2, WWC1, ID4, PDGFRB, RAB39A, THPO, ZBTB16, PLEKHJ1, MUC17, IKZF3, RFX7, MYO6, NPM1, TFEB, PYCARD, FIGNL1, GLRX2, VPS52, TBK1, NCAM2, RRP1B, UBE2V2, LTN1, RUNX1, PTPRF, TP73, GPR37, SFXN1, USP21, NDUFS5, PTPN7, MIA3, SYNE1, ITGB1, RIOK2, PAK3, PADI4, KIF3A, NIPAL4, RAB41, SRCIN1, SHISA2, NDFIP1, EPHA4, ITCH, GFI1, NLRP12, SETD2, FOXJ2, GZMB, PPP2R1A, SLC6A15, P2RX2, IAPP, OR10G6, MBP, HABP2, HTR2A, REEP4, MRPS12, TBC1D14, PARP6, NKX2-5, ZNF692, GIT1, TTLL11, FXN, GJB2, SIN3A, SNX33, INSIG2, LGR5, STBD1, PARPBP, TXNIP, LCE3B, MAPK3, SETD1A, KAT7, XG, MYBBP1A, JMJD4, TM9SF2, SZT2, SERPINE1, MICAL2, POLA1, PPM1F, UGT1A5, SCAF11, LRCOL1, SELENON, TMEM18, SPI1, POU4F2, PIN1, SLAMF1, HEY2, GFRA1, MXI1, TNN, RB1, MMP27, GPAT3, MS4A3, TMEM115, SRA1, MINAR2, SAG, GREM1, RPTOR, NKX2-6, VAMP8, PRKACB, FGF18, ROCK2, SLC39A2, PKNOX2, USP8, GPER1, MESP1, SCGN, RAF1, TNF, PIAS3, USP26, MPI, OR52P1, PSMD11, RAD54B, XRCC2, LMOD2, PAX8, RUFY4, NALF1, WNK1, PPP3R1, VEGFC, UBE2I, PROX1, GNA14, PTGES2, MYB, INSL5, PRF1, ZFP36, ITGA8, INS, GLIPR2, RMI2, RAB12, PPP4R2, OR52N2, HAUS1, NFE2L2, RIMS3, MYO7A, PSMD7, PURB, KCNMB3, RPS6KB1, NRXN3, GLYCTK, LRP6, HOXC10, NET1, LIMD1, MRPS30, SIL1, NCALD, PCK2, SEMG2, RANBP2, HAGH, WASL, RCOR1, KLHL40, GARS1, LCE1B, INSR, MEF2C, ZNF207, OGN, SF3B3, RTN4RL1, MAFB, PDCD6IP, WNT16, GCM2, SPRTN, L1CAM, STMN2, HSPH1, PTGIS, LAX1, MMP14, PTPN2, VCPIP1, NOX1, TP53BP1, HSFY2, PRKDC, KIT, PYHIN1, WRN, HCK, IQGAP1, TBX15, PGM5, NME5, SLC4A4, KCNA1, PPARG, KCNH1, TRIM63, PAFAH1B1, SOX4, XIRP2, HNRNPK, RASGRP1, RASA1, SMARCC1, PPP1R16B, XPO5, PSMD1, KRT1, STX4, PAK2, PFKFB2, PDE12, HHEX, NCEH1, MRPS6, GJD4, ZMIZ1, OAS1, PIWIL3, WAC, TRIB2, INCENP, RYK, PCNA, GALNT4, SOD1, GRIP1, XIAP, SHANK3, HTRA2, PLD6, PRM2, GSTM4, PTPRR, TRAF4, MYORG, H2AL3, PLK3, NEDD1, PARP1, SEMA3D, NR2E1, PATZ1, TUBGCP5, NUCLEOLIN, HRAS, HAPLN2, KHDRBS1
